Paper: PMC7831742
Source: Rummagene, which extracts columns of genes from supplementary tables. Genes are given as human symbols even where the study used another organism, and not in the table's order.

Column: Data_Sheet_1.xlsx-Table_1-Unnamed_6
Caption: to identify neighboring protein coding genes with experimental evidence of roles in cancer biology (**Supplementary Table 1**)  Click here for additional data file
Genes (8): GAS1, HLA-DQB1, HMGA1, NEK2, NQO1, PTPN14, PTPRD, USP2

Column: Data_Sheet_1.xlsx-Table_4-Unnamed_4
Caption: to identify neighboring protein coding genes with experimental evidence of roles in cancer biology (**Supplementary Table 1**)  Click here for additional data file
Genes (318): A2M, AADACL2, ACAD9, ACBD3, ACOXL, ADAMTS10, ADAMTS17, ADAMTS9, ADAMTSL4, ADGRB3, ADGRL1, ADI1, ADIRF, ADORA2A, AGAP1, AGRN, AK1, AKAP13, ANG, ANK3, ANKRD33B, ANKRD44, ANXA8, ANXA8L1, ARHGAP23, ARHGAP24, ARHGAP44, ARHGEF17, ARHGEF18, ARRB1, ATF7, ATP13A4, ATP6V0C, ATXN3, B4GALT1, BAIAP2L1, BBS5, BCAN, BMPR1A, BSG, CA3, CADM3, CAMTA2, CAPN3, CAV1, CBFA2T3, CCDC13, CCDC180, CCDC85A, CCDC85C, CCL15, CCM2L, CCND2, CDON, CEBPA, CFLAR, CHCHD6, CHMP6, CHRNA5, CLDN14, CMIP, CNN3, COLEC12, CRYAB, CYB5B, CYP1B1, CYSTM1, DCUN1D5, DLG2, DNAJC9, DOT1L, DPP10, EBF1, EFR3B, EGFL7, EIF3C, ELF2, ELF3, EML4, EP300, EPB41L4A, EPHA1, ERICH2, ESAM, EYA4, FAM20A, FEZF1, FGF14, FGF2, FIP1L1, FLG, FLI1, FLT3LG, FOXK2, FOXN3, FTO, FXYD1, FZD10, GAB1, GAN, GANC, GAPDH, GAS1, GAS6, GATA6, GGPS1, GGTA1, GINS4, GNA15, GPR146, GRTP1, HBM, HCAR1, HEATR6, HHIP, HID1, HIVEP3, HLA-DQB1, HLA-F, HM13, HMGCS1, HOXA4, HS2ST1, HSD17B12, HSPB6, ICMT, IGFBP7, IQSEC3, IRF1, ITPRID2, KALRN, KCNA3, KDM4C, KLF17, LAMA3, LANCL1, LBX1, LEFTY1, LHFPL3, LIMD1, LMF1, LRG1, LRIG2, LRP11, LRP2BP, LRRC32, LRRC49, LRRC69, LRRC8B, MAGI2, MAMDC2, MAP4K4, MARCO, MBNL1, MFSD11, MGAT2, MINDY4, MMP9, MOV10, MRPL9, MTHFD2, MYLK3, MYO3B, MYO7B, NAV2, NBPF20, NBPF9, NCKAP5, NEDD4L, NEK2, NIPA1, NKD1, NPR3, NR2E3, NRG1, NYAP2, OAZ2, OIP5, OR2A1, P2RY1, P2RY2, PAFAH1B1, PAN3, PANK3, PAX8, PCDH12, PDHB, PGM5, PGP, PHACTR1, PHB1, PIK3CD, PKD1, PKIA, PLEKHN1, PNPLA6, POU2AF3, PPM1F, PPP3CC, PRICKLE1, PRICKLE2, PRKCQ, PRPH, PRSS23, PSMB2, PSMD6, PTPN14, PTPN21, PTPRD, PTPRN2, RAB40A, RABGEF1, RAMP2, RASGRF1, RBM26, RBPMS, RHOBTB2, RHOT1, RHOXF1, RLN3, RPL14, RPS6, RPS6KA2, RSKR, RTN4RL2, RUNDC3A, RYR3, S100A1, SACK1A, SBSPON, SCOC, SEC14L2, SEMA3B, SERPINA3, SESN1, SGMS2, SH3RF3, SHC3, SIGLEC7, SIRPB1, SKA2, SLC2A1, SLC34A2, SLC35A1, SLC39A13, SLC5A9, SLIT3, SMC2, SMIM11, SMIM22, SMTNL2, SNRK, SNX10, SNX2, SPNS3, SPRED3, SPTBN1, SRGAP2B, SRGAP3, SSPN, ST7, STARD13, STK32A, STN1, STRBP, SYNM, SYT1, SYT15, TAL1, TBX2, TBX5, TFAP2A, TJP1, TJP2, TM4SF1, TMED7, TMEM220, TNFRSF14, TPT1, TRABD2B, TRAPPC5, TRHDE, TRPM2, TSPAN3, TTBK2, TTC23, TTLL1, TTLL10, UBA6, UBXN10, UMODL1, UNC5C, UPK3B, USP30, USP32, VASH1, VIPR1, VLDLR, WDFY3, WDR11, WWC2, WWTR1, XKR6, XPC, XRCC3, YPEL4, ZEB2, ZFPM2, ZFYVE9, ZMYND8, ZNF19, ZNF300, ZNF366, ZNF582, ZNF799, ZNF91, ZRANB2, ZSCAN10
